Paper: PMC8114535
Source: Rummagene, which extracts columns of genes from supplementary tables. Genes are given as human symbols even where the study used another organism, and not in the table's order.

Column: 12883_2021_Article_2224.nxml--Gene
Caption: and differences between the two groups were compared; the results are summarized in Table **3**  The co-occurred mutations of BRAFV600E and BRAFnon-V600E cohort using univariate and multivariate logistics regression analysisNumberKRASHRASRAF1MAP 3 K1MAP 2 K1MAP 2 K2MAP 2 K4TP53MDM2MDM4CDKN2ACDKN2BIDH1/2ATRX
Genes (9): ATRX, CDKN2A, CDKN2B, HRAS, KRAS, MDM2, MDM4, RAF1, TP53
